Source: Rummagene, which extracts columns of genes from supplementary tables. Genes are given as human symbols even where the study used another organism, and not in the table's order.

Genes (18): HNRNPLL, CUL4A, ZNF207, SLC9A7, PCID2, PRMT1, SSR3, FIRRM, TTLL9, CTNNBL1, ACTMAP, SPAG16, NCBP2, ESRP1, UBE2H, RMP64, ACTR10, TAPT1
Column: 1745-6150-8-4.nxml--Gene
Caption: scan of the human genome revealed eighteen twintronic arrangements within different genes (see Table **1**)  Details of the human genes harboring a twintronACTR10C19orf54C1orf112C3orf17CTNNBL1CUL4AESRP1HNRPLLNCBP2PCID2PRMT1SLC9A7SPAG16SSR3TAPT1TTLL9UBE2HZNF207

Paper: PMC3564746
